Paper: PMC5343413
Gene lists read by software from the paper's tables and supplementary files (Rummagene). Names were converted to human gene symbols, whatever the organism studied; row order is not kept.

Column: 13059_2017_1174_MOESM7_ESM.xlsx-Table_S6-Table_S6_Gene_recurrence_and_burden_test
Genes (21): DENND3, MED26, VEZF1, KDM4A, ISG20L2, RBM25, CCR2, PLEKHG5, NUP98, HMCN1, MAP4, DAB2IP, TUBG1, SCUBE3, RET, NCLN, AFF3, CKAP2L, TBATA, ZNF57, COL6A3

Column: 13059_2017_1174_MOESM9_ESM.xlsx-Table_S8-Unnamed_1
Genes (115): MLLT11, CDH2, NRG1, TGFB2, UCHL1, TTC3, PROKR1, KLF4, ARTN, ERBB3, CTNNAL1, CBR1, IL10RB, GNG2, TMEFF2, NRP1, ERBB2, ETV1, PROKR2, ELAVL4, DLL3, IFNGR2, GAP43, STMN2, ECE1, CARTPT, HOXB5, PFKL, HOXD4, PHOX2A, NRG3, DLX1, DLL1, ALDH1A2, SCG3, MAPK10, JAG2, MAPT, PSPN, PROK1, PRPH, PTCH1, GLI3, SPRY2, SMO, PCDHA1, SOD1, IHH, TUBB3, CRMP1, RET, SON, SHH, HES1, POFUT1, TFF3, GFRA1, NOTCH2, NKX2-1, NTRK3, HLX, SOX10, PHACTR4, ERBB4, NTF3, GLI2, PHOX2B, GFRA3, EBF3, ZIC2, JAG1, ARHGEF3, MAB21L1, ELP1, FGF13, SOX2, GRB10, PLXNA1, PROK2, PAX3, DCX, L1CAM, CADM1, DPYSL3, EDNRB, ELAVL2, GNG3, DCC, EDN3, ITGB1, GFRA2, GFRA4, CSTB, TAGLN3, TREX1, NOTCH1, SUFU, NAV2, HMX3, SALL4, GDNF, SERPINI1, ZEB2, TBX3, SYT11, STMN3, KIFBP, ASCL1, NRTN, NOTCH3, PLXNB1, NSG2, SEMA3A, GLI1, VIP

Column: 13059_2017_1174_MOESM6_ESM.xlsx-Table_S5-Unnamed_6
Genes (6): NUP98, MAP4, RET, PLEKHG5, SCUBE3, HMCN1

Column: 13059_2017_1174_MOESM10_ESM.xlsx-Sheet1-Unnamed_1
Genes (9): NUP98, TBATA, ISG20L2, HMCN1, NCLN, CKAP2L, AFF3, SCUBE3, TP53
